Paper: PMC12434761
Source: Rummagene, which extracts columns of genes from supplementary tables. Genes are given as human symbols even where the study used another organism, and not in the table's order.

Column: Table1.docx-0-Name
Genes (5): ALDH1A1, GAPDH, MYC, SOX2, SOX9
